Paper: PMC8092182
Gene lists read by software from the paper's tables and supplementary files (Rummagene). Names were converted to human gene symbols, whatever the organism studied; row order is not kept.

Column: IJPharm-52-505.nxml--Human
Caption: direct orthologs of human CYPs and they are involved in similar functions in humans [**Table 5**]  CYP genes in zebrafish and humanCYP19A1CYP20A1CYP21A2CYP24A1CYP26A1/C1CYP26B1-CYP27A1CYP39A1CYP46A1CYP51A1
Genes (5): CYP2R1 CYP1B1 CYP2U1 CYP2J2 CYP2W1

Column: IJPharm-52-505.nxml--Human_1
Genes (9): CYP7A1 CYP8B1 CYP11A1 CYP4V2 CYP4F3 TBXAS1 CYP17A1 PTGIS CYP7B1

Column: IJPharm-52-505.nxml--Zebrafish_2
Genes (10): CYP27C1 CYP24A1 CYP39A1 CYP26A1 CYP26C1 CYP27B1 CYP26B1 CYP46A1 CYP51A1 CYP20A1

Column: IJPharm-52-505.nxml--Human_2
Genes (9): CYP19A1 CYP21A2 CYP27A1 CYP26B1 CYP20A1 CYP24A1 CYP39A1 CYP46A1 CYP51A1
